Source: Rummagene, which extracts columns of genes from supplementary tables. Genes are given as human symbols even where the study used another organism, and not in the table's order.

Genes (7): VCP OTUD4 LRRK2 FUS TNIP1 ANXA11 NFATC1
Column: 13024_2025_Article_869.nxml-Table_2-Gene

Genes (99): KAT6B NDUFA10 REEP1 RPS6KA2 PDGFRA DGKI KAZN SFXN5 CACNA2D3 GFPT2 KCNAB2 PREX1 SLC6A11 KCNG2 INPP5A FASN ATP2C2 TBC1D24 CECR2 CHRNA4 SEMA3C OPRD1 GTF3C5 ADAMTS4 SLC26A9 SOX8 FBXO31 TRAPPC10 PPP1R1C NFATC2 JPH3 PRKAR1B HPS6 SLITRK5 NAA60 CAMTA1 PLCH2 HBZ AFAP1 PMP22 ARHGEF19 PDZD4 CCDC144A KIAA1671 EPS15L1 WNT5A PRKCH ARHGEF4 KCNQ1 RALGPS1 GTF2IRD1 ARHGEF2 MBP C4orf50 ALDH3A1 PPM1H GALNT2 RNF24 CACNA1C AJAP1 PRDM16 DBN1 FBH1 TMEM132E ACER3 RNASE1 PTPRG HEXD SYNM TENT2 LAMC3 ANXA13 LRCOL1 SSBP3 KATNIP UNC5A RIPOR1 ELK1 PIH1D1 PPFIA3 CYTH3 SKIDA1 CPT1A TLE7 COL7A1 MAPK8IP3 BGN METTL22 NFIC CMIP IL17REL TEAD4 B3GNT7 SUN1 DYSF CCDC3 ITM2C CEMIP GTF3C1
Column: 13024_2025_869_MOESM2_ESM.xlsx-Supp_Table_4-Unnamed_7

Genes (136): BCOR PBXIP1 MTCL1 TRRAP PDGFRA GIGYF1 PTPRS MTAP DHDDS IL20RB BBS9 PIGZ KCNT1 DPP6 ATP2B3 MYO9B TMIE PKP3 SSU72 CCDC144A MYEOV PLXNA3 SCARB1 RPL39 DOCK9 AKAP12 LRRC27 AXIN2 COL27A1 C10orf143 CBLN3 DAB2IP PLD5 IRX1 KIF26A KNDC1 CDC25C MRPL23 ARMC2 CNNM4 ERCC6L2 PLEKHO2 COL4A4 TAS1R3 EHD4 EVI5L SLC20A2 ACOT7 ELMO2 FHL2 SDK1 SLC7A5 CS RASGEF1A PHACTR3 YTHDF2 FGFR2 SCARF2 INPP5D ATP11A PIK3R5 IRAK1BP1 BARHL1 TBC1D2 ATP2B2 TAFA5 DNAH11 ZNF630 ZNF423 MYO15B RSKR NFATC1 ATP10A EDA2R RPS6KA3 MRM3 PRKCZ CDH4 LRRC9 OTX1 KDM4B NEURL1 HIF3A MLPH SIX3 FGF16 GSE1 P2RX4 SEL1L3 BLCAP IGF1R PTTG1IP ASIC2 ANO1 FOXF2 CROCC2 LZTS1 INF2 CLCNKB TMEM63C AGXT ARPC5L ZNF629 NHLRC2 PITX2 RASA3 DGKZ DIXDC1 DIP2C ADAMTS2 SRFBP1 SNTB1 DNAJC5 PWWP3A DEF8 ZIC3 SRRM3 C1orf167 TBC1D22A SCUBE1 LCN10 EPS15L1 SHB TBL1X IGSF9B TRIM71 HIPK2 TESC PRDM16 HBS1L TBCD GFPT2 SDK2 AUTS2 RFX1 TUBA1C
Column: 13024_2025_869_MOESM2_ESM.xlsx-Supp_Table_5-Unnamed_7

Paper: PMC12232778
